Paper: PMC7280259
Source: Rummagene, which extracts columns of genes from supplementary tables. Genes are given as human symbols even where the study used another organism, and not in the table's order.

Column: 41439_2020_Article_105.nxml--MCPH_subtype
Caption: associated with a nonprogressive mild to severe intellectual disability and the absence of visceral malformations**1**  Update of the 25 subtypes of primary autosomal recessive microcephaly and related causative genes; MCPH = primary microcephaly (compiled from ref. 5)MCPH1WDR62CDK5RAP2KNL1ASPMCENPJSTILCEP135CEP152ZNF335PHC1CDK6CENPESASS6MFSD2AANKLE2CITWDFY3COPB2KIF14NCAPD2NCAPD3NCAPHNUP37MAP11
Genes (24): WDFY3 KIF14 NCAPD3 TRAPPC14 STIL NUP37 CENPE CEP135 MCPH1 NCAPD2 CPAP CIT CDK6 NCAPH COPB2 PHC1 WDR62 MFSD2A ANKLE2 CEP152 CDK5RAP2 SASS6 ZNF335 ASPM

Column: 41439_2020_Article_105.nxml--Gene
Genes (25): CEP135 MCPH1 WDR62 NUP37 WDFY3 NCAPH PHC1 ZNF335 ASPM STIL CDK6 NCAPD2 COPB2 KIF14 CENPE CPAP CEP152 KNL1 CDK5RAP2 CIT NCAPD3 TRAPPC14 SASS6 ANKLE2 MFSD2A
